Gene lists read by software from the paper's tables and supplementary files (Rummagene). Names were converted to human gene symbols, whatever the organism studied; row order is not kept.

Genes (5): ID2, ID4, MYCBP, GATA3, TBX1
Column: v1.xml-Table_1-Gene_Symbol

Paper: PMC4329920
